Paper: PMC12010005
Source: Rummagene, which extracts columns of genes from supplementary tables. Genes are given as human symbols even where the study used another organism, and not in the table's order.

Column: 41538_2025_413_MOESM1_ESM.xlsx-Sheet1-Suppl_Table_1_Differentially_expressed_transcripts_in_FaTTy_relative_to_parental_cells
Genes (1222): LSAMP PAPLN GPRC5B IRF2BPL PKP3 FBN2 SOX11 EXOC6 SLC6A6 MYH3 ADAMTS1 SGO1 ALDH1A3 AUTS2 SLC66A1 HTATIP2 BDKRB1 CHD5 TRIM65 FRMD6 THBS2 TRIM63 RAB37 FMOD HS1BP3 CASTOR2 CDC20 STK10 SVEP1 CD82 TMEM177 MAP2 ACSF2 CHRD GRM1 LOXL4 NEFL APLF SESTD1 NIM1K DPF1 COL14A1 DDO MYBL1 GRAP2 ADAMTS10 SLCO3A1 CYP7A1 MAML3 CENPT CNTN1 CXCL8 TMEM132E RNFT2 CCDC112 LINGO1 CPXM2 APOE PDLIM4 CHL1 UBTD1 LRRC4B PAX2 CNN1 RHBDL1 MGLL ZSCAN30 NPTX2 EPHX1 RFC3 CTNS LRRC56 C12orf56 FAS SHOX2 CLSTN2 PRKD1 TRIM2 SH3TC1 ASTN1 PTGS1 PRSS12 CLDN6 CLEC14A A2ML1 ECM1 TRIM34 FAM110A GPC6 GATA2 PYGM MYO5B F5 SMPDL3B EFHD2 RPIA PCSK9 LAYN GALNT14 ENG WASF3 STK17B CPPED1 AEBP1 RHPN2 FANCD2 BORA MXRA8 FAR2 TGM5 SLC25A29 IL16 JUNB GALNT10 PLEKHF1 CCDC141 VCAM1 IQGAP3 ARRB1 TTC7B ZBTB7C S100A14 ARL10 BCL11B EEF2K ZNF385D ZNF32 STAG3 LGR4 ENO2 SLCO1A2 OSR2 FRY OXTR LMO2 C19orf38 LAMC2 MGMT FBXO32 CNTN3 ZNF286A NHERF1 GEN1 ITGA10 RXFP2 FGL2 MR1 ACTC1 BRIP1 GYG1 COL7A1 GEM TBC1D2 ZNF660 G0S2 TGFBR2 CCDC39 FST CDH11 PDE9A IL1RAP SCN1B ARAP3 CACNA1A SLC12A5 MNS1 ABCC9 KIF12 COL15A1 MATCAP2 OLFML2B KCNMA1 HERC5 MASTL FOXE1 BMAL1 C1QTNF3 MEDAG COL4A2 PKIA ENTPD1 CAND2 GAL3ST4 ANKRD42 BRINP2 RAB11FIP4 TPMT CDH4 ID4 PIM1 CACHD1 FAM20A SERPINB10 PTPRB KIF5C OBSL1 TTK CYP26B1 EPHA1 DCHS2 THBS3 ENTREP1 GRIN3A CMPK2 PRICKLE2 AGTR1 SFRP2 ENPP5 CLYBL SACK1B TENM3 ARHGEF28 PTGR1 GLIPR1 PLCG1 PTER NPFFR2 RORA ATP8B4 NEK10 DLGAP5 ASXL3 SLC24A2 PIK3R5 TP53INP2 PAPPA MEOX2 ARRDC2 PEG3 RIN3 GARIN5A RASIP1 PROSER2 MCM3 CACNA1I PRSS36 EPHA3 WNT2B TUBB4A CIB2 USP2 JAM2 HGF FSD1 DENND2A GHR BEST1 LIFR DOK7 DIPK1A CLU GRID1 CRLF1 TBKBP1 SLC1A6 FCHSD2 ATP10D MGME1 TFPI GAREM1 PTGES CRELD1 CTSA LRP4 ANXA13 PDE4B PLXDC1 CEP126 IRAK2 GAB2 ACVRL1 IFIT1 GSTM3 RCAN2 GGCT DNA2 SLC27A1 CKAP2L JADE2 NES STX3 EVA1C MATN4 MAB21L3 DHX58 CARNS1 KIF11 CCNE2 APBB1 VNN2 IL11RA PDLIM2 ARHGAP18 COL6A3 GALNT5 ADGRL1 RHPN1 SCUBE1 MAP3K8 SYNPO2 FZD6 ICAM1 TSPAN11 GATA5 TMEM26 PLXNA2 FOLR1 KLHL25 ACSS3 CACNB2 GJA9 ACTG2 OLFM1 PRKG2 DHCR7 STX1B ANGPTL4 PALLD CEBPA CPXM1 DHRS3 PPP1R3C FOXRED2 KBTBD11 MGAM2 NIBAN1 NETO2 BCKDHB TMEM151A TFPI2 CASQ1 TMEM144 SCN4B MCAM SH2D4B FGF10 TOP2A ADAM11 PSMC3IP CDH3 CCL2 RNF152 EGR1 ENTPD3 PTX3 CD248 CHRNA3 IGFBP5 CHMP4C ZFPM2 ENO3 ZNF618 MYLK BMP4 MGAT4A HOXB5 CBLN4 FLVCR2 ARSG CFAP251 HCN1 CUEDC1 RMI2 B3GNT2 SYNE3 TSPOAP1 SLC7A10 FOS HAP1 BDNF PPP1R3G ANKRD44 HOXB8 SHB SLC10A4 CHRNA2 BARD1 CTSH PCBP3 SPIRE2 HDAC11 S100A1 KCNK5 TBC1D4 ENPP2 SFRP1 SYT2 MAN1C1 ASB13 DHCR24 DENND3 DLGAP1 AREG SORD STYK1 TINAGL1 EBF4 AMDHD1 MEF2A FAM81A AFAP1L1 AS3MT COL12A1 ZDBF2 CDKN2C IL6R GUCY2C BARX1 CDC45 ABI3BP FAM78A RFTN1 HSPA12B EFEMP1 HSD17B7 PHLDA2 ARHGEF25 PROCR TENT5C TSTD1 PKNOX2 PDE4DIP PDE2A CHST2 CTTNBP2 ADCY3 HMMR IGFBP7 CDK3 MEGF9 SLC37A2 HEY2 ZNF365 ZSCAN4 PDK2 FHL2 TNC DTL GDAP1L1 PRR11 SLC7A7 RAB3B BMP6 GDF10 TAGAP B3GALNT1 DTX4 DCHS1 DYRK3 ESPL1 NPC2 PAMR1 TGFBR3 ABHD4 DLX2 ITGA1 IQGAP2 STK38L MPP2 RNASEL RHOBTB1 NEO1 CYTIP MVP MET KIF15 CERCAM RAB42 ITGA6 KHDRBS3 UGP2 PTK2B ARID5A TUBB3 FJX1 PSD3 CRACD ONECUT2 FGFR3 FAM227B FADS1 GDAP1 MAMDC2 TMEM158 MSX1 UNC13A CCDC92 PTPRN PHYKPL PDE1C LPIN1 KCNK1 CORO2A PAX1 PLSCR4 CADPS ASL ADGRA2 GSDME CPA1 LRP3 CKAP2 SELENBP1 IQCB1 CDC14B FN1 PAK1 TOX2 TBX20 SERINC2 NCAPG SLC6A15 SEPTIN3 PCDH17 RIPK3 RPP25 KIF1A TMEM117 FREM2 LRIG1 TLN2 ADHFE1 NOCT UNC5C MICU3 APC2 TGM2 ARHGEF39 TFAP2A TMEM63B SMOC1 MDGA2 GLMP CHST4 TNN S100A5 C17orf67 CNR1 ANGPTL1 LDB2 CACNG7 MYO10 SEMA4D OIP5 AKNA ANGPT1 MCF2L2 KLHL29 LRRC15 CDCA5 TBC1D30 FHOD3 RASAL1 FAM110B MOCOS AHCYL2 HEXB ST3GAL5 TBC1D2B CCSER1 MTBP ITGA4 CENPK KIAA1217 TTC21B CFAP300 FAM131C AOX1 LAMA3 PLEKHA6 PPFIA4 SC5D HAPLN3 GLI2 GALNT12 ADGRD1 MMP16 IGDCC4 ADCY4 CYGB HOXD1 PLCL2 CCNG1 BYSL AMPH PLXND1 HOMER1 DOCK10 KCNN3 FGF1 CPNE8 PLA2R1 FAM171B FBLN1 APBB1IP XKR5 EPHA2 S1PR3 IL7 SNAP91 PDE7A TMEM102 TTLL7 STRA6 TM7SF2 KCNN4 CAMKK2 DUSP10 FNBP1L CDO1 RIMKLB ETV4 TSHZ1 CACNB1 SLC20A2 IER2 SEMA6D TMEM40 TRPV2 RHOD TLX2 SLC6A4 PGAP4 RHBDL2 MAL2 LMCD1 EPHB4 PHYHD1 GNG2 SSPN SPEF2 ATP8B3 IL18 FRZB MFSD6 TDRD12 FGFR2 PRDM11 OSBPL3 CREB3L4 SEMA4G JAKMIP2 RASSF4 CA13 ABCA1 ACCS SLC16A5 CARD19 LONRF2 SATB2 SOD3 CLDN11 CYSTM1 MYLK2 ST6GALNAC2 SPON1 FSCN1 EPHX2 SDC1 GULP1 BSN CDKL2 MARCHF2 PDE8B RARB TRAK1 SLC35G1 CRADD ACE MAP3K1 ITSN1 TSPO POLA2 KCNIP3 PLLP COL23A1 PPP1R9A GGN HOMER3 PLBD2 COMP NBL1 F11R POPDC3 CNNM2 NOTCH3 JPH3 PLCH2 ROBO3 WNT9A GASK1A FAM78B PRIM1 CENPF DPP4 EGLN3 PRSS35 PPP1R14C DEPP1 DIRAS3 FZD7 EGR2 CCDC3 MICALL2 MARK1 ZIC1 APOA1 EPHB2 HOXB2 APOF IGF2BP1 TLR3 KAZALD1 NFKBIZ ZFP36L1 CCM2L SH3BP2 CRAT CPT1A SH3BP1 ST3GAL1 LOXL1 LTC4S NEFH COL11A1 EMILIN1 ZNF704 MGST3 PFKFB3 TRPS1 TAMALIN NNAT PPP2R2C MFSD2A CAPG SGSH CDA TRPA1 SULF1 CERS4 ARHGAP27 HTRA3 LIPG SLC16A13 CCN3 CALCRL NEURL1B GATA3 TENM4 PLCE1 ZNF135 GSC RASL11B SGK3 GAREM2 ADRA1B STEAP3 TMEFF1 COL8A1 KIF21B NFATC1 TNXB APBA1 RBP4 NOVA1 SLIT3 BDKRB2 PTPRR DLG2 SPP1 CAVIN2 PLEKHH2 HOXC6 PPARA RAMP2 MXD4 ARHGAP20 NGEF LRRIQ1 PODXL2 PCDHGB1 SMPDL3A PDGFRL DAB2IP GSE1 PCED1B LYN TLR6 PTH1R TLL1 TLE2 PLD5 SDK1 MST1R SLC39A8 TTC39A ELMO3 PDPN ARSI LARGE2 TEAD3 DDR1 MACROD1 DES PLCG2 PDE4D ATF5 FAP C1QTNF12 MB21D2 CPAMD8 GJA1 HSPA4L KIAA1614 KIF27 NEDD9 RAD54B ZNF608 SPRY2 BUB1B PAQR6 TMEM51 DACT3 CENPE DENND2C AASS FRRS1 TSPAN5 FGD4 HIC1 WNT5B HAUS5 CYP26A1 ADAMTSL3 DNM1 ITGB2 LGALS13 ITGB4 PDE7B OLFML2A FGD5 TLR2 KIF14 C5AR2 PPL COBLL1 PARD3B DTX3L OSMR PTPRU CDCP1 NT5DC2 TPK1 HOMER2 CYFIP2 HACL1 AKR7A2 HOXB3 POPDC1 WDR86 MND1 SLC43A2 FZD2 TBX5 CHAD ITGA9 ATRNL1 ITGA3 EDIL3 MDM2 RAD54L GRN ANKDD1B SEMA5A PDGFD CHST15 SGCG TENT5A GXYLT2 GKAP1 ITGAL JPH1 ATP2A3 EXTL2 MAPRE2 MAP3K21 CD9 ADAMTS20 ACSM5 ADAMTS14 CHAF1B DAPK2 SLC7A8 HHIP PLIN1 GALNT17 SCMH1 KANK1 PDE3A EML4 MAN1A1 KLHL23 GLDN TOX ASAH1 ABLIM3 FHIP1A ESRP1 ALDOC TSPAN18 ATP10A SYCP2 TRAF5 DMRT2 PXYLP1 EPAS1 P3H2 SYK ATL1 ZNF567 BAMBI CEL ZBED2 TOM1L1 COXFA4L3 NFATC4 SLC44A5 ADGRG1 CTF1 ENTHD1 ENPP1 ADAMTS7 LRRC32 SEPTIN5 FAM131B PTPRE FXYD1 MTR KLHL5 DLX3 EPB41L2 NRG1 NEDD1 GPSM2 TNFSF18 POSTN ABHD15 MTCL1 PCDH1 EPB41L4A HOXD10 RPS6KA1 SCN2A NHSL1 ABTB2 VDR ATP9A IL2RB ZGRF1 IRAG1 MOXD1 MYL1 PIK3C2B SALL1 EDNRA LTBP2 TRIM5 CRISPLD2 ZNF503 KIF5A REM1 ITGB3 TNS3 LGI4 STAC2 ANKRD1 STARD13 RHOBTB3 IGFBP4 CMTM8 PTK7 MREG NHERF2 CA4 TLR1 ARID5B ANKH TCF19 FHDC1 LUM ARHGAP44 CLMN ANXA4 LIMK1 RAD51AP1 AQP5 PLD1 NID1 ANXA9 CFAP92 PRMT8 CX3CL1 NT5DC1 INSIG1 GRIA4 CEP68 SLC16A7 THNSL2 SLIT2 PRRG4 CTSL PLPP3 TBX2 CMYA5 DNAH9 ALS2CL PLAU PTGIS JAKMIP1 PPP2R2B CHI3L1 ANKRD35 AQP11 TUB MXD3 RIPOR3 CDKN2A NPSR1 PKN3 MRAS P4HA3 RGS20 GPR162 A4GALT MMP14 KIAA0408 ICA1 PPT2 TM6SF1 LTBP1 MN1 GTSE1 LDHD ZNF527 GABRA2 CREB5 RNF32 CLIP3 BRCA1 LEF1 RASSF8 FBXL7 MCTP1 KCNN2 ELN PRKG1 PIK3IP1 SCIN ZNF423 NTM PLEKHO2 SPTLC3 FMNL1 TSKU FBXO44 NBEAL2 SLC37A1 RUNDC3A FAIM MASP1 TMEM61 NOL4L CEP112 IL17RA PKP2 CCNB2 OSBPL10 TRPC1 ACVR1C TOX3 PTN ATP2B2 ITPR1 EXO1 CTSC INPP5J GRID2 TNFSF9 TTC9 NOX4 REEP2 EFEMP2 CYP7B1 HPSE ADAMTS15 RNF144A ASPN CLGN CPE STIM1 PDGFC ECE1 MPPED2 DPYSL4 INHBE MGAT5B PRR19 SAMD14 MAST4 CAMK1 ENHO SLC2A12 CCDC122 CRMP1 TOPBP1 ANGPT2 IL1A MYB ZNF354C CIDEC TEX15 FAM43A SEMA3E SATB1 FRK ARHGAP24 RNF43 COL26A1 PPP1R1B STOX2 ARHGAP22 PPP1R3B EIF4E3 GFRA2 CUL7 SMAD3 CXCL2 WNT10B ADAM15 KCNQ5 TRIM47 TNIK FIGNL1 HOOK2 TPM2 GUCY1A1 LRRN4CL ABHD6 SHTN1 HMX1 KIFC2 LCP1 MDK BHLHE41 MAP4 ROR2 BCAR3 HOXB13 KIF2C JPH4 SMO RNF157 ENDOD1 ECHDC2 PLK2 LIMCH1 KIT LRRC36 RARRES1 KSR1 LRP5 BLM TPD52 SIM1 HVCN1 IER5L SDR42E2 ABCC3 PLEKHG4 SERPING1 HMX2 HOXA11 ROR1 THSD4 AMIGO2 CUX2 TUSC1 WNT2 CHST11 SARM1 APLP1 QPCT FZD3 MEX3A DAAM2 SH3GL3 CFI PI15 ITPRIP KIAA0319 MFAP2 TMOD2 ERG MYRF LHX2 CRACR2B TMPRSS11A DRC10 SLCO2A1 BICC1 CDH18 NR4A3 ADRA1D AKT3 PTGS2 ADAM23 GRAMD1B SLC7A2 NLRP3 TEN1 IL27RA SIX2

Column: 41538_2025_413_MOESM3_ESM.xlsx-Sheet1-Supplementary_Table_3_List_of_porcine_primers_used_for_QPCR
Genes (17): RPL4 GATA3 MEOX2 RB1 FGF1 ETV6 GUSB TERT CEBPA ADIPOQ MYC FABP4 PPARG DPP4 TP53 PTEN LEP
